Paper: PMC8471408
Gene lists read by software from the paper's tables and supplementary files (Rummagene). Names were converted to human gene symbols, whatever the organism studied; row order is not kept.

Column: cells-10-02225.nxml--KINASE
Caption: controls, which identified seven kinases, including GRP78, WSTF, PKN2, PRP4, LOK, NEK1, and AMPKA1 (**Table 2**)  The identified kinases based on the identified phosphorylated proteins in human nonfunctional PitNETsGRP78H2AXpyrinELK1Radixin, Ezrin, PLK1, MoesinTAZ, VDAC1, VHL, RAD54L
Genes (5): PKN2, BAZ1B, HSPA5, NEK1, STK10

Column: cells-10-02225.nxml--GENE
Genes (7): HSPA5, BAZ1B, PRP4K, STK10, NEK1, PKN2, PRKAA1
